Gene lists read by software from the paper's tables and supplementary files (Rummagene). Names were converted to human gene symbols, whatever the organism studied; row order is not kept.

Genes (5): C5, RPS5, C2, C4A, C3
Column: plants-14-01382.nxml-Table_1-Treatment

Paper: PMC12073641
